Source: Rummagene, which extracts columns of genes from supplementary tables. Genes are given as human symbols even where the study used another organism, and not in the table's order.

Genes (18): MT-ND1, CCDC88B, FN1, CR1, MT-CO1, LRP1, MT-ATP8, MT-CO3, MT-ND5, MT-ND4L, HSPG2, MT-ND4, MT-ND6, FBN2, MT-CYB, MT-ND2, MT-ATP6, MACF1
Column: pone.0166340.s001.xlsx-Table_S1-Unnamed_1
Caption: original values of pooled samples from assays done with higher dilutions, are reported in **S1 Table**  Expression values (RPKM) of Control and Arnica m.-treated cells and differential expression (Log2 Fold Change) of the series of genes reported in Table 1.IL-4-differentiated THP-1 macrophages were treated with Control solvent or with Arnica m. 2c, 3c, 5c, 9c and 15c dilutions. Samples from Control solvent and Arnica m. 2c were analysed by RNA-seq in each experiment of five performed. RNA samples from 5 experiments of cells treated with Arnica m. dilutions 2c, 3c, 5c, 9c and 15 c were pooled, analysed with RNA-seq and Fold Change calculated comparing their RPKM with the mean RPKM of Control values.(XLSX)  Click here for additional data file

Genes (19): NID1, MMP12, PHYKPL, APP, CAPN3, ADAM8, FBN1, MMP2, PDGFA, DST, ITGAX, COL7A1, ADAMTS2, CAPNS1, CRTAP, SPARC, ITGAD, COL9A2, P4HB
Column: pone.0166340.s002.xlsx-Table_S1-Unnamed_2
Caption: already discovered with application of FDR and cited in Table 1 are reported in **S2 Table**  Expression values (RPKM) and differential expression (Log2 Fold Change) of a series of extracellular matrix genes selected from the Reactome database as described in the text.The genes with FDR-adjusted p values > 0.05 and FDR unadjusted p values < 0.05 are here reported, while those with adjusted p values < 0.05 are reported in Table 1. Samples from Control solvent and Arnica m. 2c were analysed by RNA-seq in each experiment of five performed. RNA samples from 5 experiments of cells treated with Arnica m. dilutions 2c, 3c, 5c, 9c and 15 c were pooled, analysed with RNA-seq and Fold Change calculated comparing their RPKM with the mean RPKM of Control values.(XLSX)  Click here for additional data file

Paper: PMC5104438
